Gene lists read by software from the paper's tables and supplementary files (Rummagene). Names were converted to human gene symbols, whatever the organism studied; row order is not kept.

Genes (10): TNFAIP1, TNFAIP2, TNFAIP3, TNFRSF10B, TNFRSF21, TNFRSF25, TNFRSF4, TNFSF12, TNFSF13B, TNFSF15
Column: v1.xml-Table_1-Gene

Paper: PMC4197049
